Paper: PMC13781705
Gene lists read by software from the paper's tables and supplementary files (Rummagene). Names were converted to human gene symbols, whatever the organism studied; row order is not kept.

Column: v1.xml-Table_1-Group
Genes (5): GPANK1, C6orf47, PRB3, CLIC1, BAG6
